Source: Rummagene, which extracts columns of genes from supplementary tables. Genes are given as human symbols even where the study used another organism, and not in the table's order.

Genes (17): CCL3, P2RY12, XIRP1, CX3CR1, S100A8, ACY3, SELPLG, IL1B, TNF, PLD4, S100A9, CD163, B3GNT5, DHRS9, CCL4, IL1A, P2RY13
Column: 41598_2025_Article_30401.nxml-Table_1-Gene

Paper: PMC12783092
